Paper: PMC12215139
Gene lists read by software from the paper's tables and supplementary files (Rummagene). Names were converted to human gene symbols, whatever the organism studied; row order is not kept.

Column: lupus-12-2-s001.docx-3-Gene
Genes (13): UGT1A9 HNF1A SLCO1B1 ABCC2 SLCO1B3 UGT2B7 CYP2C8 ABCB1 ABCG2 CES4A CES1 UGT2B10 IMPDH1

Column: lupus-12-2-s001.docx-4-
Genes (11): ABCG2 CES1 CYP2C8 UGT1A9 UGT2B10 HNF1A ABCC2 SLCO1B3 UGT2B7 SLCO1B1 IMPDH1
